Paper: PMC13691725
Source: Rummagene, which extracts columns of genes from supplementary tables. Genes are given as human symbols even where the study used another organism, and not in the table's order.

Column: jnnp-97-11-s001.pdf-0-Symbol
Genes (38): AGRN, ANXA5, APOE, ARSA, BACE1, BASP1, BDNF, CALB2, CCL11, CCL13, CCL17, CCL2, CCL22, CCL26, CCL3, CCL4, CD40LG, CD63, CHI3L1, CHIT1, CNTN2, CRH, CRP, CSF2, CST3, CX3CL1, CXCL1, CXCL10, CXCL8, ENO2, FABP3, FCN2, FGF2, FLT1, FOLR1, GDF15, GDI1, GDNF

Column: jnnp-97-11-s001.pdf-1-GFAP
Genes (42): GOT1, HBA1, HTT, ICAM1, IFNG, IGF1R, IGFBP7, IL10, IL13, IL15, IL16, IL17A, IL18, IL1B, IL2, IL33, IL4, IL5, IL6, IL6R, IL7, IL9, KDR, KLK6, MAPT, MDH1, MME, MSLN, NEFH, NEFL, NGF, NPTX1, NPTX2, NPTXR, NPY, NRGN, PARK7, PDGFRB, PDLIM5, PGF, PGK1, POSTN

Column: jnnp-97-11-s001.pdf-2-PRDX6
Genes (30): PSEN1, PTN, REST, RUVBL2, S100A12, S100B, SAA1, SFRP1, SFTPD, SLIT2, SMOC1, SNAP25, SNCA, SNCB, SOD1, SQSTM1, TAFA5, TARDBP, TEK, TIMP3, TNF, TREM1, TREM2, UCHL1, VCAM1, VEGFA, VEGFD, VGF, VSNL1, YWHAZ
